Paper: PMC9136244
Gene lists read by software from the paper's tables and supplementary files (Rummagene). Names were converted to human gene symbols, whatever the organism studied; row order is not kept.

Column: fgene-13-854764.nxml--Gene
Caption: of proteins regulated by CAMKK2 involved in VEGF and VEGFA–VEGFR2 pathways are listed in **Table 4**  List of significantly hypo‐phosphorylated (tyrosine) proteins upon inhibition of CAMKK2 involved in VEGF and VEGFA–VEGFR pathwaysPRKCDPXNCTNND1SHBMAPK14PTK2MAPK13SNRNP70NUCB1PTK2BCTNNB1CALM2DOCK1BCAR1
Genes (14): PTK2, SHB, CTNND1, PRKCD, PTK2B, CALM2, SNRNP70, PXN, NUCB1, MAPK13, DOCK1, BCAR1, MAPK14, CTNNB1
